Paper: PMC6607583 (part 1 of 2)
Gene lists read by software from the paper's tables and supplementary files (Rummagene). Names were converted to human gene symbols, whatever the organism studied; row order is not kept.

Column: 12977_2019_480_MOESM1_ESM.xlsx-empty_vector-Unnamed_1
Caption: interact with Nef, we conducted a TAP-MS analysis, following the procedure outlined in Fig. **1**  Additional file 1: Table S1. Identification of HIV-1 and SIV Nef interactors by the TAP-MS protocol outlined in Fig. 1b. Initial datasets were filtered against the experimental control of the empty vector. The “IPI” column provides the International Protein Index identification code referring to the name of the protein in the “User input” column. The “unique peptide” column indicates the number of distinct peptides used to identify the protein whereas the “total peptide” column indicates the total number of identified peptides matched for the protein. Raw data were filtered against the CRAPome database and several values were generated. The experiment appeared (ExpAP) ratio indicates the number of times that protein appeared in a control experiment divided by the total number of experiments analyzed. The column “ExpAP calculated” provides the value of the calculated ratio from the “ExpAP” column. The average spectral count (Ave SC) is the average number of peptides in the experiments where the protein appeared. Max SC is the highest number of peptides found in a single experiment. By multiplying AveSC and ExpAP, we obtained an estimate of both the number of times the protein was identified in a negative control and its abundance when it was identified
Genes (313): A2M, A2ML1, ACADVL, ACO2, ACTA2, ACTB, ACTBL2, ACTN1, ACTN4, ACTR1A, ACTR2, AHCY, AHNAK, AHNAK2, ALB, ALDH4A1, ALDOA, ALDOC, ALOX12B, ANXA1, ANXA2, ANXA3, ANXA4, ANXA8, ANXA8L1, AP1B1, API5, ARF1, ARG1, ARHGDIA, ATAD5, ATP5F1A, ATP5F1B, ATP6V1A, ATXN2L, AZU1, C3, C4A, CA2, CALM1, CALML3, CALML5, CALR, CANX, CAP1, CAPG, CAPZA1, CAPZB, CAT, CBR1, CCAR2, CCT2, CFL1, CHMP4B, CKAP4, CKMT1B, CLIC1, CLIC3, CLTC, CLTCL1, COPB2, CORO1A, CRABP2, CS, CTNNA1, CTSD, CTSG, DARS1, DBNL, DCTN2, DDX5, DLST, DNM2, DSC1, DSTN, DYNC1H1, EEF1A1, EEF1A2, EEF1D, EEF1G, EEF2, EFHD2, EHD1, EIF4A1, ENO1, ENO2, EPC2, EPPK1, ERO1A, ERP29, ERP44, ETFA, EVPL, EZR, FASN, FGA, FGB, FGG, FKBP1A, FKBP4, FLNA, FLNB, GAPDH, GFUS, GGCT, GNAI2, GOT2, GPI, GSDMA, GSN, GSTP1, H1-2, H1-5, H2AC4, H2AZ2, H2BC21, H4C11, HADHA, HADHB, HAL, HIP1R, HMGCS1, HNRNPA2B1, HNRNPA3, HNRNPAB, HNRNPD, HNRNPK, HNRNPM, HNRNPU, HP, HSD17B4, HSP90AA1, HSP90AB1, HSP90B1, HSPA1A, HSPA1L, HSPA5, HSPA8, HSPA9, HSPB1, IL1RN, IL36A, IL36G, IL36RN, ILK, IQGAP1, ITPKC, IVL, KARS1, KIF5B, KLK13, KPNB1, LCN2, LCP1, LDHA, LGALS7, LMNA, LMNB1, LTA4H, LTF, MACROH2A1, MAT2A, MDH2, MPO, MT-CO2, MVB12B, MVP, MYH14, MYH9, MYL12B, MYL6, MYL6B, NACA, NAMPT, NCKAP1, NDRG1, NPM1, NSFL1C, NT5C3A, NUCLEOLIN, NUP50, OTUB1, P4HB, PA2G4, PABPC1, PCBP2, PCNT, PDCD6IP, PDIA3, PDIA6, PDLIM1, PDXK, PEBP1, PFN1, PGAM2, PGK1, PGM2, PHGDH, PKLR, PKM, PKP3, PLEC, POF1B, PPA2, PPIA, PPL, PPP2R1A, PRDX1, PRDX5, PRDX6, PRKCSH, PSMA7, PSMB1, PSMB3, PSMD2, PYCARD, PYGL, RAB10, RAB11B, RAB15, RAB1A, RAB25, RAB2A, RAB5C, RAB7A, RACK1, RDX, RNH1, RPL11, RPL12, RPL13, RPL15, RPL18, RPL19, RPL22, RPL3, RPL4, RPL7, RPL7A, RPLP0, RPLP1, RPLP2, RPN2, RPS11, RPS14, RPS3, RPS4X, RPS6, RPS8, SBSN, SEC24C, SERPINA1, SERPINA3, SERPINB1, SERPINB2, SERPINB3, SERPINB4, SERPINB5, SFN, SH3BGRL3, SOD1, SOD2, SORD, SPTAN1, SPTLC1, SSBP1, STOM, STX7, TAGLN2, TAX1BP3, TF, TGM1, TGM3, TPD52, TPD52L2, TPI1, TPM1, TPM3, TPM4, TREX2, TRIM29, TTLL3, TUBA1A, TUBA1C, TUBA4A, TUBA4B, TUBB, TUBB1, TUBB2A, TUBB3, TUBB4B, TUBB6, TUFM, TXN, TYMP, UBA1, UBC, UBE2L3, USP5, VARS1, VCL, VCP, VDAC1, VIM, VPS35, VTN, XRCC6, YWHAB, YWHAE, YWHAG, YWHAQ, YWHAZ, ZNF185

Column: 12977_2019_480_MOESM1_ESM.xlsx-empty_vector-Unnamed_2
Genes (306): A2M, A2ML1, ACADVL, ACO2, ACTA2, ACTB, ACTBL2, ACTN1, ACTN4, ACTR1A, ACTR2, AHCY, AHNAK, AHNAK2, ALB, ALDH4A1, ALDOA, ALDOC, ALOX12B, ANXA1, ANXA2, ANXA3, ANXA4, ANXA8, ANXA8L1, AP1B1, API5, ARF1, ARG1, ARHGDIA, ATAD5, ATP5F1A, ATP5F1B, ATP6V1A, ATXN2L, AZU1, C3, C4A, CA2, CALM3, CALML3, CALML5, CALR, CANX, CAP1, CAPG, CAPZA1, CAPZB, CAT, CBR1, CCAR2, CCT2, CFL1, CHMP4B, CKAP4, CKMT1B, CLIC1, CLIC3, CLTC, CLTCL1, COPB2, CORO1A, CRABP2, CS, CTNNA1, CTSD, CTSG, DARS1, DBNL, DCTN2, DDX5, DLST, DNM2, DSC1, DSTN, DYNC1H1, EEF1A1, EEF1A2, EEF1D, EEF1G, EEF2, EFHD2, EHD1, EIF4A1, ENO1, ENO2, EPC2, EPPK1, ERO1A, ERP29, ERP44, ETFA, EVPL, EZR, FASN, FGA, FGB, FGG, FKBP1A, FKBP4, FLNA, FLNB, GAPDH, GFUS, GGCT, GNAI2, GOT2, GPI, GSDMA, GSN, GSTP1, H1-2, H1-5, H2AC8, H2AZ2, H2BC21, H4C11, HADHA, HADHB, HAL, HIP1R, HMGCS1, HNRNPA2B1, HNRNPA3, HNRNPAB, HNRNPD, HNRNPK, HNRNPM, HNRNPU, HPR, HSD17B4, HSP90AA1, HSP90AB1, HSP90B1, HSPA1B, HSPA1L, HSPA5, HSPA8, HSPA9, HSPB1, IGLL5, IL1RN, IQGAP1, ITPKC, IVL, KARS1, KIF5B, KLK13, KPNB1, LCN2, LCP1, LDHA, LGALS7B, LMNA, LMNB1, LTA4H, LTF, MACROH2A1, MAT2A, MDH2, MPO, MT-CO2, MVP, MYH14, MYH9, MYL12B, MYL6, MYL6B, NACA, NAMPT, NCKAP1, NDRG1, NPM1, NSFL1C, NUCLEOLIN, NUP50, OTUB1, P4HB, PA2G4, PABPC1, PCBP2, PCNT, PDCD6IP, PDIA3, PDIA6, PDLIM1, PDXK, PEBP1, PFN1, PGAM2, PGK1, PGM2, PHGDH, PKLR, PKM, PKP3, PLEC, POF1B, PPA2, PPIA, PPL, PPP2R1A, PRDX1, PRDX5, PRDX6, PRKCSH, PSMA7, PSMB1, PSMB3, PSMD2, PYCARD, PYGL, RAB10, RAB11B, RAB15, RAB1A, RAB25, RAB2A, RAB5C, RAB7A, RACK1, RDX, RNH1, RPL11, RPL12, RPL13, RPL15, RPL18, RPL19, RPL22, RPL3, RPL4, RPL7, RPL7A, RPLP0, RPLP1, RPLP2, RPN2, RPS11, RPS14, RPS3, RPS4X, RPS6, RPS8, SBSN, SEC24C, SERPINA1, SERPINA3, SERPINB1, SERPINB2, SERPINB3, SERPINB4, SERPINB5, SFN, SH3BGRL3, SOD1, SOD2, SORD, SPTAN1, SPTLC1, SSBP1, STOM, STX7, TAGLN2, TAX1BP3, TF, TGM1, TGM3, TPD52, TPD52L2, TPI1, TPM1, TPM3, TPM4, TREX2, TRIM29, TTLL3, TUBA1A, TUBA1C, TUBA4A, TUBB, TUBB1, TUBB2A, TUBB4B, TUBB6, TUFM, TXN, TYMP, UBA1, UBC, UBE2L3, USP5, VARS1, VCL, VCP, VDAC1, VIM, VPS35, VTN, XRCC6, YWHAB, YWHAE, YWHAG, YWHAQ, YWHAZ, ZNF185

Column: 12977_2019_480_MOESM1_ESM.xlsx-HIV-1_Nef-Unnamed_1
Genes (745): AAAS, AARS2, ABCB6, ABCC1, ABCC4, ABCD3, ABCE1, ABHD12, ACACA, ACADM, ACBD3, ACLY, ACOT8, ACSL3, ACSL4, ACTA2, ACTB, ACTBL2, ACTR1A, ADRM1, AFG3L2, AGK, AGPAT1, AGPAT3, AGPAT5, AGPS, AIFM1, AKAP8, AKAP8L, ALDH3A2, ALDH7A1, ALDOA, ALDOC, ALG1, ALYREF, ANKRD28, AP3D1, APH1A, APOL2, APOOL, ARCN1, ARFGAP1, ARFGEF1, ARFGEF2, ARFGEF3, ARFIP1, ARHGEF6, ARL1, ARMC6, ASNS, ASPH, ATAD3B, ATG9A, ATP1A1, ATP1A2, ATP1B1, ATP1B3, ATP2A1, ATP2A2, ATP2A3, ATP2B1, ATP2B3, ATP4A, ATP5F1A, ATP5F1B, ATP5F1C, ATP5F1D, ATP5ME, ATP5MG, ATP5PF, ATP5PO, ATP6V1H, ATR, ATXN10, ATXN2L, AUP1, AURKB, BAG2, BCAP31, BCKDHA, BRI3BP, BSG, BYSL, BZW2, C1QBP, CAD, CAMK2G, CAND1, CAND2, CANX, CBX3, CCT2, CCT3, CCT5, CCT6A, CCT7, CCT8, CDC26, CDC27, CDC37, CDC5L, CDK3, CDK4, CDK5, CDKAL1, CDKN2A, CDS2, CEPT1, CFL1, CHCHD3, CHCHD4, CIP2A, CKAP4, CKAP5, CLGN, CLPB, CLPTM1, CLPTM1L, CLTC, CLTCL1, CNNM3, CNNM4, CNOT1, CNP, COG2, COG5, COG8, COPA, COPB1, COPB2, COPG2, COPZ1, COQ8A, COQ8B, COXFA4, CSE1L, CTPS1, CUL2, CYBA, CYP51A1, DARS1, DBT, DCAF7, DCTN2, DDB1, DDOST, DDX17, DDX20, DDX39A, DDX3X, DDX5, DDX6, DEGS1, DGAT1, DHCR24, DHCR7, DHX9, DLD, DLST, DNAAF5, DNAJA1, DNAJA2, DNAJA3, DNAJB11, DNAJB12, DNAJB6, DNAJC1, DNAJC11, DNAJC7, DNAJC9, DOP1B, DPM1, DROSHA, DYNC1H1, DYNLL1, EARS2, ECPAS, EEF1A1, EEF1A2, EEF1G, EEF2, EFNB2, EFTUD2, EIF2S1, EIF3B, EIF3G, EIF3K, EIF4A1, EIF4G1, EIF5A, ELP1, EMC1, EMD, ENDOD1, ENO1, EPDR1, EPRS1, ERAL1, ERCC2, ERGIC1, ERLIN1, ERLIN2, ERMP1, ERP44, ESYT1, ESYT2, EWSR1, EXD2, EXOC1, EXOC2, EXOC3, EXOC4, EXOC6, EXOC6B, EXOC7, EXOC8, FAF2, FANCD2, FANCI, FAR1, FARSA, FASN, FASTKD4, FASTKD5, FAU, FDFT1, FKBP8, FLNA, G3BP1, G3BP2, GALK1, GAPDH, GBF1, GCN1, GDA, GEMIN4, GFPT1, GGT7, GIT1, GK, GLMN, GLUD1, GNA13, GNAI2, GNAI3, GNAL, GNAO1, GNB2, GNG12, GPD2, GPHRA, GRAMD1A, GSTK1, GTF2I, H1-2, HACD3, HACL2, HAX1, HEATR6, HELLS, HLA-A, HLA-B, HLA-C, HLA-G, HM13, HNRNPA2B1, HNRNPAB, HNRNPD, HNRNPF, HNRNPH1, HNRNPK, HNRNPM, HNRNPR, HNRNPU, HSD17B10, HSD17B12, HSD17B4, HSDL1, HSDL2, HSP90AA1, HSP90AB1, HSP90B1, HSPA1A, HSPA1L, HSPA5, HSPA8, HSPA9, HSPD1, HSPH1, IARS1, IGF2BP1, IGF2R, ILF2, ILF3, ILK, IMMT, IMPDH2, IPO11, IPO13, IPO5, IPO7, IPO8, IPO9, IQGAP1, IQGAP2, IRAK1, IRS4, KCMF1, KHDRBS1, KHSRP, KIF11, KIF3A, KIF5B, KLC2, KNTC1, KPNA2, KPNB1, LARS1, LAS1L, LBR, LDHB, LEMD3, LETM1, LGALS3BP, LMBRD2, LMF2, LPCAT1, LPCAT2, LPCAT4, LRBA, LRPPRC, LRRC41, LSM12, LTN1, LUC7L2, M6PR, MACO1, MAGED2, MAP7D2, MARCKS, MARCKSL1, MAT2A, MAT2B, MATR3, MAVS, MBLAC2, MCCC1, MCCC2, MCM3, MCM5, MCM7, MDN1, MFN2, MGST3, MICU1, MICU2, MLLT11, MMS19, MON2, MPI, MPP2, MRPS18B, MRPS35, MSH2, MSH6, MT-CO2, MTCH2, MTFP1, MTHFD1, MTHFD1L, MTHFD2, MTOR, MYBBP1A, MYH9, MYL6, MYL6B, MYO1C, MYO6, NAA10, NAMPT, NAP1L1, NCAPD2, NCAPH2, NDC1, NDUFA11, NDUFB1, NDUFB10, NDUFB9, NDUFS1, NDUFS2, NDUFS3, NF1, NME1, NME3, NMT1, NMT2, NOL9, NOMO1, NONO, NPC1, NPM1, NR3C1, NSF, NSUN2, NUBP2, NUCLEOLIN, NUDC, NUFIP2, NUP133, NUP188, NUP205, NUP210, NUP93, OAT, OPA1, OTULINL, P4HB, PABPC1, PABPC4, PAK1, PANK4, PC, PCBP1, PCBP2, PCCA, PCMT1, PCNA, PDHB, PDIA6, PDK3, PDS5A, PELO, PEX14, PEX19, PEX3, PFAS, PFDN2, PFKL, PFKM, PFKP, PFN2, PGAM5, PGRMC1, PGRMC2, PHB1, PHB2, PHGDH, PI4KA, PIGA, PIK3R4, PKM, PLD6, PM20D2, PMM1, PNKD, POLDIP3, POLR2B, PON2, PPM1G, PPP2CA, PPP2R1A, PPP2R1B, PPP2R2A, PPP2R2C, PPP6C, PPP6R1, PPP6R2, PPP6R3, PRAF2, PRDX1, PRDX2, PRDX4, PREB, PRKDC, PRMT5, PRP4K, PRPF40A, PRPF8, PSMA7, PSMC2, PSMC5, PSMC6, PSMD14, PSMD2, PSMD3, PSMD4, PSMD9, PSME3, PTPN1, PTPRS, PUM1, PYCR3, QKI, QSOX2, RAB18, RAB1A, RAB34, RABGAP1, RABGAP1L, RACGAP1, RANBP2, RANBP6, RANGAP1, RBBP4, RBM22, RBM39, RCCD1, RCN2, REEP5, RER1, RETREG3, RFC3, RGP1, RGS3, RHOT2, RINT1, RMDN3, RNF213, RPL11, RPL13A, RPL17, RPL18, RPL19, RPL22, RPL23, RPL26L1, RPL27A, RPL28, RPL3, RPL31, RPL35, RPL35A, RPL4, RPL5, RPL7, RPL7A, RPLP0, RPLP2, RPN1, RPN2, RPS10, RPS11, RPS13, RPS14, RPS16, RPS17, RPS18, RPS19, RPS2, RPS20, RPS24, RPS25, RPS27, RPS27L, RPS3, RPS3A, RPS4X, RPS5, RPS6, RPS7, RPS8, RPS9, RPTOR, RRM1, RRM2, RSAD1, RTN4, RUVBL1, RUVBL2, SAMHD1, SAMM50, SAP30BP, SARM1, SARS2, SCAMP3, SCAMP4, SCD, SCML1, SCML2, SDHA, SEC22B, SEC61B, SEC63, SERBP1, SERPINB3, SERPINB4, SERPINH1, SF3B1, SF3B3, SFPQ, SFXN1, SGPL1, SKIC2, SKIC3, SKIC8, SKP1, SLC16A1, SLC1A3, SLC1A5, SLC25A1, SLC25A10, SLC25A11, SLC25A12, SLC25A13, SLC25A19, SLC25A21, SLC25A3, SLC25A4, SLC25A5, SLC25A6, SLC27A4, SLC2A1, SLC38A10, SLC38A2, SLC39A14, SLC39A7, SLC6A15, SLC6A8, SLC7A5, SMC1A, SMC2, SMC3, SMC4, SMN2, SNAP23, SNRNP70, SNRPD3, SNW1, SORT1, SOX6, SPTLC1, SPTLC2, SQOR, SQSTM1, SRM, SRPRB, SRSF7, SSR1, SSR3, SSR4, STARD3, STAT3, STEAP2, STEAP3, STK24, STOML2, STRAP, STT3A, STUB1, STX8, SURF4, SV2A, SYMPK, SYNCRIP, TAF15, TAP1, TAP2, TARDBP, TBC1D15, TBCD, TCAF1, TCP1, TECR, TELO2, TIMM13, TIMM17B, TIMM23, TIMM50, TM9SF2, TMEM109, TMEM115, TMEM126B, TMEM165, TMEM184C, TMEM33, TMEM97, TMPO, TMTC3, TMX1, TNPO1, TNPO3, TOMM20, TOMM22, TOR1AIP1, TRAFD1, TRAP1, TRIM28, TRIP13, TRMT112, TSC2, TTC27, TTC4, TTK, TUBA1A, TUBA1C, TUBA4A, TUBA4B, TUBB, TUBB1, TUBB2A, TUBB2B, TUBB4B, TUFM, TXN, TYSND1, U2AF1, U2SURP, UBAC2, UBC, UBE3C, UBR4, UBXN1, UFL1, UGDH, UNC45A, UQCRC2, UQCRFS1, USP30, USP47, USP7, USP9X, UTRN, VAPB, VCP, VDAC2, VDAC3, VPS18, VPS50, XPO1, XPO5, XPO7, XPOT, XRCC6, XRN2, YBX1, YBX3, YIPF5, YME1L1, YTHDF2, YWHAE, YWHAG, YWHAQ, YWHAZ, ZDHHC13, ZW10

Column: 12977_2019_480_MOESM1_ESM.xlsx-HIV-1_Nef-Unnamed_2
Genes (725): AAAS, AARS2, ABCB6, ABCC1, ABCC4, ABCD3, ABCE1, ABHD12, ACACA, ACADM, ACBD3, ACLY, ACOT8, ACSL3, ACSL4, ACTA2, ACTB, ACTBL2, ACTR1A, ADRM1, AFG3L2, AGK, AGPAT1, AGPAT3, AGPAT5, AGPS, AIFM1, AKAP8, AKAP8L, ALDH3A2, ALDH7A1, ALDOA, ALDOC, ALG1, ANKRD28, AP3D1, APH1A, APOL2, APOOL, ARCN1, ARFGAP1, ARFGEF1, ARFGEF2, ARFGEF3, ARFIP1, ARHGEF6, ARL1, ARMC6, ASNS, ASPH, ATAD3B, ATG9A, ATP1A2, ATP1A4, ATP1B1, ATP1B3, ATP2A1, ATP2A2, ATP2A3, ATP2B1, ATP2B3, ATP4A, ATP5F1A, ATP5F1B, ATP5F1C, ATP5F1D, ATP5ME, ATP5MG, ATP5PF, ATP5PO, ATP6V1H, ATR, ATXN10, ATXN2L, AUP1, AURKB, BAG2, BCAP31, BCKDHA, BRI3BP, BSG, BYSL, BZW2, C19orf25, C1QBP, CAD, CAMK2G, CAND1, CAND2, CANX, CBX3, CCT2, CCT3, CCT5, CCT6A, CCT7, CCT8, CDC26, CDC27, CDC37, CDC5L, CDK3, CDK4, CDK5, CDKAL1, CDKN2A, CDS2, CEPT1, CFL1, CHCHD3, CHCHD4, CIP2A, CKAP4, CKAP5, CLGN, CLPB, CLPTM1, CLPTM1L, CLTC, CLTCL1, CNNM3, CNNM4, CNOT1, CNP, COG2, COG5, COG8, COPA, COPB1, COPB2, COPG2, COPZ1, COQ8A, COQ8B, COXFA4, CSE1L, CUL2, CYBA, CYP51A1, DARS1, DBT, DCTN2, DDB1, DDOST, DDX17, DDX20, DDX39A, DDX39B, DDX3X, DDX5, DDX6, DEGS1, DGAT1, DHCR24, DHCR7, DHX9, DLD, DLST, DNAAF5, DNAJA1, DNAJA2, DNAJA3, DNAJB11, DNAJB12, DNAJB6, DNAJC1, DNAJC11, DNAJC7, DNAJC9, DOP1B, DPM1, DYNC1H1, DYNLL1, EARS2, ECPAS, EEF1A1, EEF1A2, EEF1G, EEF2, EFNB2, EFTUD2, EIF2S1, EIF3B, EIF3G, EIF3K, EIF4A1, EIF4G1, EIF5A, ELP1, EMD, ENDOD1, ENO1, EPDR1, EPRS1, ERAL1, ERCC2, ERGIC1, ERLIN1, ERLIN2, ERMP1, ERP44, EWSR1, EXD2, EXOC1, EXOC2, EXOC3, EXOC4, EXOC6, EXOC6B, EXOC7, EXOC8, FAF2, FANCD2, FANCI, FAR1, FARSA, FASN, FASTKD4, FASTKD5, FAU, FDFT1, FKBP8, FLNA, FMC1-LUC7L2, G3BP1, G3BP2, GALK1, GAPDH, GBF1, GCN1, GDA, GEMIN4, GFPT1, GGT7, GIT1, GK, GLMN, GLUD1, GNA13, GNAI2, GNAI3, GNAL, GNAO1, GNB2, GNG12, GPD2, GPHRB, GRAMD1A, GSTK1, GTF2I, H1-2, HACD3, HACL2, HAX1, HEATR6, HELLS, HLA-A, HLA-B, HLA-C, HLA-G, HM13, HNRNPA2B1, HNRNPAB, HNRNPD, HNRNPF, HNRNPH1, HNRNPK, HNRNPM, HNRNPR, HNRNPU, HSD17B10, HSD17B12, HSD17B4, HSDL1, HSDL2, HSP90AA1, HSP90AB1, HSP90B1, HSPA1B, HSPA1L, HSPA5, HSPA8, HSPA9, HSPD1, HSPH1, IARS1, IGF2BP1, IGF2R, ILF2, ILF3, IMMT, IMPDH2, IPO11, IPO13, IPO5, IPO7, IPO8, IPO9, IQGAP1, IQGAP2, IRAK1, IRS4, KCMF1, KHDRBS1, KHSRP, KIF11, KIF3A, KIF5B, KLC2, KNTC1, KPNA2, KPNB1, LARS1, LAS1L, LBR, LDHB, LEMD3, LETM1, LGALS3BP, LMBRD2, LMF2, LPCAT1, LPCAT2, LPCAT4, LRBA, LRPPRC, LRRC41, LSM12, M6PR, MACO1, MAGED2, MAP7D2, MARCKS, MARCKSL1, MAT2A, MAT2B, MATR3, MAVS, MBLAC2, MCCC1, MCCC2, MCM3, MCM5, MCM7, MDN1, MFN2, MGST3, MLLT11, MMS19, MON2, MPI, MPP2, MRPS18B, MRPS35, MSH2, MSH6, MT-CO2, MTCH2, MTHFD1, MTHFD1L, MTHFD2, MTOR, MYBBP1A, MYH9, MYL6, MYL6B, MYO1C, MYO6, NAMPT, NAP1L1, NCAPD2, NCAPH2, NDUFA11, NDUFB1, NDUFB10, NDUFB9, NDUFS1, NDUFS2, NDUFS3, NF1, NME1, NME3, NMT1, NMT2, NOL9, NOMO1, NONO, NPC1, NPM1, NR3C1, NSF, NSUN2, NTPCR, NUBP2, NUCLEOLIN, NUDC, NUFIP2, NUP133, NUP188, NUP205, NUP210, NUP93, OAT, OPA1, OTULINL, P4HB, PABPC1, PABPC4, PAK1, PANK4, PC, PCBP1, PCBP2, PCCA, PCMT1, PCNA, PDHB, PDIA6, PDK3, PDS5A, PELO, PEX14, PEX19, PEX3, PFAS, PFDN2, PFKL, PFKM, PFKP, PFN2, PGAM5, PGRMC1, PGRMC2, PHB1, PHB2, PHGDH, PI4KA, PIGA, PIK3R4, PKM, PLD6, PM20D2, PMM1, PNKD, POLDIP3, POLR2B, PON2, PPM1G, PPP2CA, PPP2R1A, PPP2R1B, PPP2R2A, PPP2R2C, PPP6C, PPP6R1, PPP6R3, PRAF2, PRDX1, PRDX2, PRDX4, PREB, PRKDC, PRMT5, PRP4K, PRPF40A, PRPF8, PSMA7, PSMC2, PSMC5, PSMC6, PSMD14, PSMD2, PSMD3, PSMD4, PSMD9, PSME3, PTPN1, PTPRS, PUM1, PYCR3, QKI, QSOX2, RAB18, RAB1A, RAB34, RABGAP1, RABGAP1L, RACGAP1, RANBP2, RANBP6, RANGAP1, RBBP4, RBM22, RBM39, RCCD1, RCN2, REEP5, RER1, RETREG3, RFC3, RGP1, RGS3, RHOT2, RINT1, RPL11, RPL13A, RPL17-C18orf32, RPL18, RPL19, RPL22, RPL23, RPL26L1, RPL27A, RPL28, RPL3, RPL31, RPL35, RPL35A, RPL4, RPL5, RPL7, RPL7A, RPLP0, RPLP2, RPN1, RPN2, RPS10, RPS11, RPS13, RPS14, RPS16, RPS17, RPS18, RPS19, RPS2, RPS20, RPS24, RPS25, RPS27, RPS27L, RPS3, RPS3A, RPS4X, RPS5, RPS6, RPS7, RPS8, RPS9, RPTOR, RRM1, RRM2, RSAD1, RTN4, RTRAF, RUVBL1, RUVBL2, SAMHD1, SAMM50, SAP30BP, SARM1, SARS2, SCAMP3, SCAMP4, SCD, SCML1, SCML2, SDHA, SEC61B, SEC63, SERBP1, SERPINB3, SERPINB4, SERPINH1, SF3B1, SF3B3, SFPQ, SFXN1, SGPL1, SKIC2, SKIC3, SKIC8, SKP1, SLC16A1, SLC1A3, SLC1A5, SLC25A1, SLC25A10, SLC25A11, SLC25A12, SLC25A13, SLC25A19, SLC25A21, SLC25A3, SLC25A4, SLC25A5, SLC25A6, SLC27A4, SLC2A1, SLC38A10, SLC38A2, SLC39A14, SLC39A7, SLC6A15, SLC6A8, SLC7A5, SMC1A, SMC2, SMC3, SMC4, SMN2, SNAP23, SNRNP70, SNRPD3, SNW1, SORT1, SOX6, SPTLC1, SPTLC2, SQOR, SQSTM1, SRM, SRPRB, SSR1, SSR3, SSR4, STARD3, STAT3, STEAP2, STEAP3, STK24, STOML2, STRAP, STT3A, STUB1, STX8, SURF4, SV2A, SYMPK, SYNCRIP, TAF15, TAP1, TAP2, TARDBP, TBC1D15, TBCD, TCAF1, TCP1, TELO2, TIMM13, TIMM17B, TIMM23, TIMM29, TIMM50, TM9SF2, TMEM109, TMEM115, TMEM126B, TMEM165, TMEM184C, TMEM33, TMEM97, TMPO, TMTC3, TMX1, TNPO1, TNPO3, TOMM20, TOMM22, TOR1AIP1, TRAFD1, TRAP1, TRIM28, TRIP13, TSC2, TTC27, TTC4, TTK, TUBA1A, TUBA1C, TUBA4A, TUBB, TUBB1, TUBB2A, TUBB2B, TUBB4B, TUFM, TXN, TYSND1, U2AF1, UBAC2, UBC, UBE3C, UBR4, UBXN1, UGDH, UNC45A, UQCRC2, UQCRFS1, USP30, USP47, USP7, USP9X, UTRN, VAPB, VCP, VDAC2, VDAC3, VPS18, VPS50, XPO1, XPO5, XPO7, XPOT, XRCC6, XRN2, YBX1, YIPF5, YME1L1, YTHDF2, YWHAE, YWHAG, YWHAQ, YWHAZ, ZDHHC13, ZW10

Column: 12977_2019_480_MOESM1_ESM.xlsx-SIVcpz_Nef-Unnamed_1
Genes (504): AAAS, AASS, ABCB10, ABCD3, ACACA, ACACB, ACSL3, ACSL4, ACTA2, ACTB, ACTBL2, ADD1, AGK, AGPAT5, AIFM1, ALB, ALDH2, ALDH3A2, ALYREF, ANXA2, AP2A2, ARCN1, ARF1, ARHGEF6, ARHGEF7, ASPH, ATAD3B, ATP1A1, ATP1A2, ATP2A1, ATP2A2, ATP2A3, ATP4A, ATP5F1A, ATP5F1B, ATP5F1C, ATP5PO, ATXN10, ATXN2L, AURKB, BAG2, BCKDHA, BUB3, BYSL, C1QBP, CAD, CAND1, CANX, CAPRIN1, CCAR2, CCT2, CCT3, CCT5, CCT6A, CCT7, CCT8, CDC27, CDK3, CDS2, CFL1, CHCHD1, CHCHD3, CHCHD4, CIRBP, CKAP4, CLPB, CLPTM1, CLPTM1L, CNP, COPA, COPB1, COPB2, COPE, COPG1, COPG2, COQ8A, CPSF6, CSE1L, CTPS1, CYBA, DARS1, DBT, DDX1, DDX17, DDX19B, DDX21, DDX3X, DDX5, DDX56, DDX6, DHCR7, DHRS7B, DHX9, DLST, DNAJA1, DNAJA2, DNAJB1, DNAJB4, DNAJB6, DNAJC11, DPM1, DSG1, DYNC1H1, EEF1A1, EEF1A2, EEF1G, EIF2S1, EIF2S2, EIF2S3, EIF3A, EIF3B, EIF3CL, EIF3D, EIF3F, EIF3G, EIF3H, EIF3I, EIF4A1, EIF4G1, ELAVL1, ELP2, EMD, EPB41, EPB41L2, EPB41L3, EPRS1, ERC1, ERLIN2, ERP44, ESYT2, EWSR1, EXOC1, EXOC2, EXOC3, EXOC4, EXOC6, EXOC6B, EXOC7, EXOC8, EXOSC6, FAM120A, FANCI, FAR1, FARSA, FASN, FAU, FKBP4, FKBP8, G3BP1, G3BP2, GALK1, GALNT2, GAPDH, GBF1, GCN1, GEMIN5, GFPT1, GIT1, GIT2, GK, GLUD1, GMPPA, GNAI2, GRAMD1A, GTF2F1, GTF2I, GTF3C3, H1-10, H1-2, H2AC4, H4C11, HACD3, HADHA, HAT1, HAX1, HM13, HNRNPA0, HNRNPA1, HNRNPA2B1, HNRNPA3, HNRNPAB, HNRNPD, HNRNPDL, HNRNPF, HNRNPH1, HNRNPK, HNRNPM, HNRNPR, HNRNPU, HNRNPUL1, HSD17B12, HSD17B4, HSDL1, HSP90AA1, HSP90AB1, HSP90B1, HSPA1A, HSPA1L, HSPA4, HSPA5, HSPA8, HSPA9, HSPD1, HUWE1, IDH2, IGF2BP1, ILF2, ILF3, ILK, IMMT, IMPDH2, IPO5, IQGAP1, IQGAP2, IRS4, KCMF1, KIF5B, KPNA2, KPNB1, KTN1, KYAT3, LARP1, LARS1, LBR, LETM1, LMNB1, LRPPRC, LRRC59, LSM12, LSM14A, LTF, LTV1, LUC7L, LUC7L2, MAP1B, MARCKS, MARCKSL1, MATR3, MCCC1, MCCC2, MCM3, MCM5, MCM7, MDN1, MOGS, MRPL12, MRPL14, MRPL22, MRPL37, MRPL4, MRPS14, MRPS18B, MRPS22, MRPS23, MSH2, MSH6, MTDH, MTHFD1L, MYBBP1A, MYL6, NACA, NACC1, NAP1L1, NCAPD3, NDUFS1, NDUFS3, NELFA, NIPSNAP1, NONO, NPM1, NSUN2, NUCLEOLIN, NUDT21, NUFIP2, NUP155, NUP93, OAT, OTULINL, PABPC1, PABPC4, PAF1, PAK1, PAK2, PAK3, PAWR, PC, PCCA, PCCB, PCNA, PDIA6, PFKL, PFKP, PGAM5, PGRMC1, PHB1, PHB2, PHGDH, PKM, POLDIP3, POLR2B, PPP2CA, PPP2R1A, PPP2R2A, PPP6R3, PRAF2, PRDX1, PRDX2, PREB, PRKDC, PRMT5, PRPF40A, PRPF8, PSMC1, PSMC2, PSMC5, PSMD14, PSMD3, PTCD3, PUF60, PYCR3, RAB18, RAB5C, RAC1, RAC2, RANBP6, RARS1, RBBP4, RBM22, RBM25, RBM34, RBM39, RBMXL2, RER1, RFC2, RFC3, RHOT1, RHOT2, RMDN3, RNPS1, RPL11, RPL13, RPL13A, RPL14, RPL15, RPL17, RPL18, RPL19, RPL22, RPL23, RPL24, RPL26L1, RPL27A, RPL28, RPL3, RPL31, RPL35, RPL38, RPL4, RPL5, RPL6, RPL7, RPL7A, RPL8, RPL9, RPLP0, RPLP1, RPLP2, RPN1, RPN2, RPS10, RPS11, RPS13, RPS14, RPS16, RPS17, RPS18, RPS19, RPS2, RPS20, RPS23, RPS24, RPS25, RPS27, RPS27L, RPS3, RPS3A, RPS4X, RPS6, RPS7, RPS8, RPS9, RSL1D1, RUVBL1, RUVBL2, S100A9, SAA4, SAMHD1, SAMM50, SARS2, SCCPDH, SCD, SCO2, SCRIB, SDHA, SEC22B, SEC63, SERBP1, SERPINA1, SERPINB3, SF3B1, SF3B3, SFPQ, SFXN3, SKIC8, SKP1, SLC16A1, SLC1A3, SLC1A5, SLC25A1, SLC25A10, SLC25A11, SLC25A12, SLC25A13, SLC25A3, SLC25A4, SLC25A5, SLC25A6, SLC30A5, SLC38A2, SMC2, SMC3, SMC4, SNAP23, SNRNP70, SNRPB, SNRPB2, SNRPD3, SPTLC1, SRPK1, SRPRB, SRRM1, SRRT, SRSF4, SRSF7, SSB, SSBP1, SSR1, STK24, STT3A, SUCLA2, SYNCRIP, TAF15, TCOF1, TCP1, TECR, TF, TFAM, TIMM13, TIMM17B, TIMM23, TIMM44, TIMM50, TM9SF2, TMEM109, TMEM165, TMEM33, TMPO, TOMM20, TOMM22, TOR1AIP1, TRIM28, TRIP13, TSLIG3A, TSR1, TUBA1A, TUBA1C, TUBA4A, TUBB, TUBB1, TUBB2B, TUBB4B, TUFM, TXN, U2AF1, UBAP2L, UBC, UBR4, UQCRC2, USP7, USP9X, VARS1, VDAC2, VDAC3, VIM, WDR77, XPO1, XRCC6, XRN2, YBX1, YBX3, YME1L1, YWHAE, YWHAQ, ZC3HAV1

Column: 12977_2019_480_MOESM1_ESM.xlsx-SIVcpz_Nef-Unnamed_2
Genes (495): AAAS, AASS, ABCB10, ABCD3, ACACA, ACACB, ACSL3, ACSL4, ACTA2, ACTB, ACTBL2, ADD1, AGK, AGPAT5, AIFM1, ALB, ALDH2, ALDH3A2, ANXA2, AP2A2, ARCN1, ARF1, ARHGEF6, ARHGEF7, ASPH, ATAD3B, ATP1A2, ATP1A4, ATP2A1, ATP2A2, ATP2A3, ATP4A, ATP5F1A, ATP5F1B, ATP5F1C, ATP5PO, ATXN10, ATXN2L, AURKB, BAG2, BCKDHA, BUB3, BYSL, C1QBP, CAD, CAND1, CANX, CAPRIN1, CCAR2, CCT2, CCT3, CCT5, CCT6A, CCT7, CCT8, CDC27, CDK3, CDS2, CFAP20, CFL1, CHCHD1, CHCHD3, CHCHD4, CIRBP, CKAP4, CLPB, CLPTM1, CLPTM1L, CNP, COPA, COPB1, COPB2, COPE, COPG1, COPG2, COQ8A, CPSF6, CSE1L, CYBA, DARS1, DBT, DDX1, DDX17, DDX19B, DDX21, DDX3X, DDX5, DDX56, DDX6, DHCR7, DHRS7B, DHX9, DLST, DNAJA1, DNAJA2, DNAJB1, DNAJB4, DNAJB6, DNAJC11, DPM1, DSG1, DYNC1H1, EEF1A1, EEF1A2, EEF1G, EIF2S1, EIF2S2, EIF2S3, EIF3A, EIF3B, EIF3CL, EIF3D, EIF3F, EIF3G, EIF3H, EIF3I, EIF4A1, EIF4G1, ELAVL1, ELP2, EMD, EPB41, EPB41L2, EPB41L3, EPRS1, ERC1, ERLIN2, ERP44, EWSR1, EXOC1, EXOC2, EXOC3, EXOC4, EXOC6, EXOC6B, EXOC7, EXOC8, EXOSC6, FAM120A, FANCI, FAR1, FARSA, FASN, FAU, FKBP4, FKBP8, FMC1-LUC7L2, G3BP1, G3BP2, GALK1, GALNT2, GAPDH, GBF1, GCN1, GEMIN5, GFPT1, GIT1, GIT2, GK, GLUD1, GMPPA, GNAI2, GRAMD1A, GTF2F1, GTF2I, GTF3C3, H1-10, H1-2, H2AC8, H4C11, HACD3, HADHA, HAT1, HAX1, HM13, HNRNPA0, HNRNPA1, HNRNPA2B1, HNRNPA3, HNRNPAB, HNRNPD, HNRNPF, HNRNPH1, HNRNPK, HNRNPM, HNRNPR, HNRNPU, HNRNPUL1, HSD17B12, HSD17B4, HSDL1, HSP90AA1, HSP90AB1, HSP90B1, HSPA1B, HSPA1L, HSPA4, HSPA5, HSPA8, HSPA9, HSPD1, HUWE1, IDH2, IGF2BP1, ILF2, ILF3, IMMT, IMPDH2, IPO5, IQGAP1, IQGAP2, IRS4, KCMF1, KIF5B, KPNA2, KPNB1, KTN1, KYAT3, LARP1, LARS1, LBR, LETM1, LMNB1, LRPPRC, LRRC59, LSM12, LSM14A, LTF, LTV1, LUC7L, MAP1B, MARCKS, MARCKSL1, MATR3, MCCC1, MCCC2, MCM3, MCM5, MCM7, MDN1, MOGS, MRPL12, MRPL14, MRPL22, MRPL37, MRPL4, MRPS14, MRPS18B, MRPS22, MRPS23, MSH2, MSH6, MTDH, MTHFD1L, MYBBP1A, MYL6, NACA, NACC1, NAP1L1, NCAPD3, NDUFS1, NDUFS3, NELFA, NIPSNAP1, NONO, NPM1, NSUN2, NUCLEOLIN, NUDT21, NUFIP2, NUP155, NUP93, OAT, OTULINL, PABPC1, PABPC4, PAF1, PAK1, PAK2, PAK3, PAWR, PC, PCCA, PCCB, PCNA, PDIA6, PFKL, PFKP, PGAM5, PGRMC1, PHB1, PHB2, PHGDH, PKM, POLDIP3, POLR2B, PPP2CA, PPP2R1A, PPP2R2A, PPP6R3, PRAF2, PRDX1, PRDX2, PREB, PRKDC, PRMT5, PRPF40A, PRPF8, PSMC1, PSMC2, PSMC5, PSMD14, PSMD3, PTCD3, PUF60, PYCR3, RAB18, RAB5C, RAC1, RAC2, RANBP6, RARS1, RBBP4, RBM22, RBM25, RBM34, RBM39, RBMXL2, RER1, RFC2, RFC3, RHOT1, RHOT2, RNPS1, RPL11, RPL13, RPL13A, RPL14, RPL15, RPL17-C18orf32, RPL18, RPL19, RPL22, RPL23, RPL24, RPL26L1, RPL27A, RPL28, RPL3, RPL31, RPL35, RPL38, RPL4, RPL5, RPL6, RPL7, RPL7A, RPL8, RPL9, RPLP0, RPLP1, RPLP2, RPN1, RPN2, RPS10, RPS11, RPS13, RPS14, RPS16, RPS17, RPS18, RPS19, RPS2, RPS20, RPS23, RPS24, RPS25, RPS27, RPS27L, RPS3, RPS3A, RPS4X, RPS6, RPS7, RPS8, RPS9, RSL1D1, RTRAF, RUVBL1, RUVBL2, S100A9, SAA4, SAMHD1, SAMM50, SARS2, SCCPDH, SCD, SCO2, SCRIB, SDHA, SEC63, SERBP1, SERPINA1, SERPINB3, SF3B1, SF3B3, SFPQ, SFXN3, SKIC8, SKP1, SLC16A1, SLC1A3, SLC1A5, SLC25A1, SLC25A10, SLC25A11, SLC25A12, SLC25A13, SLC25A3, SLC25A4, SLC25A5, SLC25A6, SLC30A5, SLC38A2, SMC2, SMC3, SMC4, SNAP23, SNRNP70, SNRPB, SNRPB2, SNRPD3, SPTLC1, SRPK1, SRPRB, SRRM1, SRRT, SSB, SSBP1, SSR1, STK24, STT3A, SUCLA2, SYNCRIP, TAF15, TCOF1, TCP1, TF, TFAM, TIMM13, TIMM17B, TIMM23, TIMM44, TIMM50, TM9SF2, TMEM109, TMEM165, TMEM33, TMPO, TOMM20, TOMM22, TOR1AIP1, TRIM28, TRIP13, TSLIG3A, TSR1, TUBA1A, TUBA1C, TUBA4A, TUBB, TUBB1, TUBB2B, TUBB4B, TUFM, TXN, U2AF1, UBAP2L, UBC, UBR4, UQCRC2, USP7, USP9X, VARS1, VDAC2, VDAC3, VIM, WDR77, XPO1, XRCC6, XRN2, YBX1, YME1L1, YWHAE, YWHAQ, ZC3HAV1
